Paper: PMC11848160
Source: Rummagene, which extracts columns of genes from supplementary tables. Genes are given as human symbols even where the study used another organism, and not in the table's order.

Column: ALZ-21-e14487-s001.docx-0-Supplemental_Table_1_76_proteins_included_in_NanoString_GeoMx_DSP_panel
Genes (18): ADAM10 APOE ATG12 ATG5 BACE1 BAG3 C4B CD163 CD40 CD68 CD9 CLEC7A CSF1R CTSD EMP1 ENTPD1 PECAM1 PTPRC
